Source: Rummagene, which extracts columns of genes from supplementary tables. Genes are given as human symbols even where the study used another organism, and not in the table's order.

Genes (17): BAG1 HES2 KIF22 LIPC PLSCR1 PRNP RAB11A RAF1 REPS1 S100A6 STK17A SVIL TRAP1 TRIM24 TWNK TXNDC12 WNK3
Column: 12864_2024_10508_MOESM4_ESM.xlsx-Sheet1-Unnamed_1310

Genes (17): BCS1L HES3 KIF23 LIPG PPM1D PROS1 RAB11B RECQL REPS2 SAT2 STK17B SWAP70 TREH TRIM25 TXNDC5 UBA3 WNK4
Column: 12864_2024_10508_MOESM4_ESM.xlsx-Sheet1-Unnamed_1311

Genes (17): BMS1 HES7 KIF24 LIPH PPP1CB PRPS1 RAB18 REM2 RERE SCUBE3 STK24 SYK TRHDE TRIM33 TXNL1 UBE2L3 WRN
Column: 12864_2024_10508_MOESM4_ESM.xlsx-Sheet1-Unnamed_1312

Genes (17): BRSK1 HIF3A KIF27 LIPI PPP1R12C PRPSAP1 RAB25 RET REV3L SF1 STK26 SYN1 TRIM23 TRIM36 TXNRD1 UBE2T WRNIP1
Column: 12864_2024_10508_MOESM4_ESM.xlsx-Sheet1-Unnamed_1313

Genes (17): CAMK1 HIPK4 KIFC2 LITAF PPP1R3D PRRG1 RAB2B REXO2 RHOC SFN STK3 SYN2 TRIM37 TRPM2 TXNRD3 ULK3 XRCC2
Column: 12864_2024_10508_MOESM4_ESM.xlsx-Sheet1-Unnamed_1314

Genes (17): CARNS1 H2BC5 KIFC3 LMCD1 PPP6R1 PRRG3 RAB33B RFWD3 RHOF SH3GL1 STK31 SYN3 TRIM4 TSNAX TYK2 VPS4A XRCC6
Column: 12864_2024_10508_MOESM4_ESM.xlsx-Sheet1-Unnamed_1315

Genes (17): CCT3 HMGN4 LATS1 LMLN PRKD2 PRRG4 RAB35 RGN RIMKLB SHKBP1 STK32A SYT9 TRIM41 TUBB1 TYRO3 WNK1 XYLB
Column: 12864_2024_10508_MOESM4_ESM.xlsx-Sheet1-Unnamed_1316

Genes (15): CCT4 HNF4A LCK LMO1 PRKRA PRTFDC1 RAB3A RHBDL3 RIPK3 SIRT6 STK32B SYTL2 TRIM47 TYSND1 YARS2
Column: 12864_2024_10508_MOESM4_ESM.xlsx-Sheet1-Unnamed_1317

Genes (16): CCT5 HNRNPD LIG4 LMO2 PSMA3 PSPH RAB42 RHEB RNASEL SKP2 STK32C TAOK1 TRIM55 UBA1 UBASH3B YES1
Column: 12864_2024_10508_MOESM4_ESM.xlsx-Sheet1-Unnamed_1318

Genes (16): CCT7 HNRNPK LIMK1 LMO3 PTER PTGES3 RAB44 RHOT1 RNGTT SLBP STK33 TAOK3 TRIM56 UBA2 UBLCP1 YTHDC2
Column: 12864_2024_10508_MOESM4_ESM.xlsx-Sheet1-Unnamed_1319

Genes (15): CDK11B HOXA11 LMO4 PTGIS PTPN2 RAB4A RIMKLA RRAD SLC27A1 STK35 TARS2 TRIM58 UBA6 UCHL1 ZNF207
Column: 12864_2024_10508_MOESM4_ESM.xlsx-Sheet1-Unnamed_1320

Genes (15): CDK17 HOXA4 LMO7 PTGS1 PTPN6 RAB4B RIMS1 RUVBL2 SLC39A13 STK36 TAT TRIM62 UBA7 UCHL3 ZRANB3
Column: 12864_2024_10508_MOESM4_ESM.xlsx-Sheet1-Unnamed_1321

Genes (15): AARS2 CDX2 HOXA7 LMTK2 NHERF2 PTGS2 RAD23A RAD51C RIMS2 SAR1B STK39 TBCK TRIM63 UBASH3B UCHL5
Column: 12864_2024_10508_MOESM4_ESM.xlsx-Sheet1-Unnamed_1322

Genes (15): ABCB10 CHD4 HOXB3 LMX1A PTPN1 RAD54L2 RAF1 RIOK3 SCYL1 SMURF2 STK4 TCP1 TRIM68 UBE2A UFSP2
Column: 12864_2024_10508_MOESM4_ESM.xlsx-Sheet1-Unnamed_1323

Genes (15): ABCB6 CHD8 HOXB7 LMX1B PTS RAF1 RANGRF RIOX1 SELENOO SNX6 STK40 TDG TRIM72 UBE2B UNC5CL
Column: 12864_2024_10508_MOESM4_ESM.xlsx-Sheet1-Unnamed_1324

Genes (15): ABCB8 CHTF18 HOXC10 LNPEP PXN RCC1 RECQL RLIM SIK2 SP1 STKLD1 TEC TRIM9 UBE2C UPB1
Column: 12864_2024_10508_MOESM4_ESM.xlsx-Sheet1-Unnamed_1325

Genes (16): ABCC10 CHTOP HOXC12 LNPK LONP1 PYGL RELB REM2 RMND5A SMC4 ST3GAL2 STRA6 TEK TRIML1 UBE2D2 UPF1
Column: 12864_2024_10508_MOESM4_ESM.xlsx-Sheet1-Unnamed_1326

Genes (16): ABCC3 CIITA HOXC13 LNX1 MAP2K1 PYGO1 RET RFFL RMND5B SOAT2 STAT2 STRADA TESK1 TRIML2 UBE2D4 USP10
Column: 12864_2024_10508_MOESM4_ESM.xlsx-Sheet1-Unnamed_1327

Genes (15): ACADVL CKMT1A HOXC6 LNX2 MAP3K12 QPCT RHOC RNASEH1 SRPRA STAT6 STRADB TESK2 TRIO UBE2E2 USP11
Column: 12864_2024_10508_MOESM4_ESM.xlsx-Sheet1-Unnamed_1328

Genes (14): ACOT12 CLK3 HOXC8 MAP3K5 QTRT2 RHOF RNF103 SRPRB STK25 STYK1 TEX14 TRIP12 UBE2E3 USP12
Column: 12864_2024_10508_MOESM4_ESM.xlsx-Sheet1-Unnamed_1329

Genes (15): ACTN4 CLK4 HOXD11 MAP3K6 RAB11FIP3 RICTOR RIMKLB RNF11 SRXN1 STUB1 SUCLA2 TGFBR1 TRIT1 UBE2F USP13
Column: 12864_2024_10508_MOESM4_ESM.xlsx-Sheet1-Unnamed_1330

Genes (15): ACVR1B CLP1 HOXD12 MAP4K1 RAB11FIP4 RIPK3 RNF111 RNF125 STK16 STX1A SUCLG1 TGFBR2 TRMT1 UBE2G2 USP14
Column: 12864_2024_10508_MOESM4_ESM.xlsx-Sheet1-Unnamed_1331

Genes (15): ADA2 CNGA4 HOXD13 MAPK12 RABGEF1 RNASEL RNF113A RNF20 STK25 SUCLG2 SUPV3L1 TGM2 TRMT10A UBE2H USP16
Column: 12864_2024_10508_MOESM4_ESM.xlsx-Sheet1-Unnamed_1332

Genes (15): ADCY6 CRYM HSF1 MAPK14 RABGGTA RNF115 RNF34 RNGTT STK38 SWAP70 TAF10 THG1L TRMT10B UBE2I USP19
Column: 12864_2024_10508_MOESM4_ESM.xlsx-Sheet1-Unnamed_1333

Genes (15): AGAP2 D2HGDH HSF5 MAPKAPK5 RAD18 RNF123 RNF40 RRAD STK38L SYK TARBP2 THNSL2 TRMT11 UBE2J1 USP2
Column: 12864_2024_10508_MOESM4_ESM.xlsx-Sheet1-Unnamed_1334

Genes (15): AKT2 DAO ILF2 MDN1 RAD50 RNF128 RPAP2 RUVBL2 SULT2A1 SYN1 TERF2 TIE1 TRMT112 UBE2K USP20
Column: 12864_2024_10508_MOESM4_ESM.xlsx-Sheet1-Unnamed_1335

Genes (15): APLP1 DDO ILF3 MMAB RAI1 RNF13 RPRD1A SAR1B SUPV3L1 SYN2 TFAP4 TK2 TRMT13 UBE2O USP24
Column: 12864_2024_10508_MOESM4_ESM.xlsx-Sheet1-Unnamed_1336

Genes (15): ARF1 DDX17 JCHAIN MOCS1 RAN RNF130 RPS27A SCYL1 SYN3 TAOK2 THAP4 TKFC TRMT2B UBE2QL1 USP25
Column: 12864_2024_10508_MOESM4_ESM.xlsx-Sheet1-Unnamed_1337

Genes (15): ARF4 DDX23 JUNB MSH4 RARA RNF135 RPS7 SELENOO SYP TAP2 TKT TLR1 TRMT5 UBE2R2 USP26
Column: 12864_2024_10508_MOESM4_ESM.xlsx-Sheet1-Unnamed_1338

Genes (15): ARHGAP35 DDX27 KAT6A MVK RASA2 RNF138 RUVBL2 SIK2 TAOK1 TDRD12 TKTL2 TMX2 TRMT61B UBE2W USP27X
Column: 12864_2024_10508_MOESM4_ESM.xlsx-Sheet1-Unnamed_1339

Genes (15): ARL10 DDX28 KAT7 MYO1F RASA4B RNF139 SART3 SMC4 TAOK3 TLK1 TNFAIP1 TNK1 TRMU UBE2Z USP28
Column: 12864_2024_10508_MOESM4_ESM.xlsx-Sheet1-Unnamed_1340

Genes (15): ATAD1 DDX39A KIF22 NADK2 RASAL1 RNF14 SCAMP3 SOAT2 TARS2 TLK2 TOPBP1 TOR1A TRNT1 UBE3A USP3
Column: 12864_2024_10508_MOESM4_ESM.xlsx-Sheet1-Unnamed_1341

Genes (15): ATP13A2 DDX4 KLF1 NAT10 RASEF RNF141 SERPINE1 SRPRA TAT TLN2 TOR1A TOR3A TRPM6 UBE3B USP30
Column: 12864_2024_10508_MOESM4_ESM.xlsx-Sheet1-Unnamed_1342

Genes (15): ATP1A3 DDX46 LEMD2 NDUFS2 RASGRP1 RNF144A SFN SRPRB TBCK TNIK TP53I3 TRPM4 TRPM7 UBE3C USP31
Column: 12864_2024_10508_MOESM4_ESM.xlsx-Sheet1-Unnamed_1343

Genes (15): ATP2A2 DDX51 LHX8 NDUFV1 RASGRP2 RNF144B SGSM3 SRXN1 TCN1 TNK2 TPI1 TRPT1 TSSK1B UBE3D USP32
Column: 12864_2024_10508_MOESM4_ESM.xlsx-Sheet1-Unnamed_1344

Genes (15): BCS1L DGKQ LIG4 NEK4 RASGRP3 RNF145 SH2B1 STK16 TCP1 TOP2A TRAF6 TRRAP TSSK4 UBE4A USP34
Column: 12864_2024_10508_MOESM4_ESM.xlsx-Sheet1-Unnamed_1345

Genes (14): BMS1 DHFR LMNB1 RBAK RNF149 SH3YL1 STK25 TDG TOP2B TRIM32 TSSK6 TST UBE4B USP35
Column: 12864_2024_10508_MOESM4_ESM.xlsx-Sheet1-Unnamed_1346

Genes (14): BRSK1 DHX16 NOS3 RBKS RNF150 SHC1 STK38 TEC TOR2A TRIM39 TSTD2 TUBB4A UBLCP1 USP36
Column: 12864_2024_10508_MOESM4_ESM.xlsx-Sheet1-Unnamed_1347

Genes (13): DHX29 NHERF2 NRBP1 RBM10 RNF152 STK38L TEK TP53RK TRIM50 TSTD3P TUBB6 UBOX5 USP37
Column: 12864_2024_10508_MOESM4_ESM.xlsx-Sheet1-Unnamed_1348

Genes (14): BSPH1 DHX34 NTPCR RBM22 RNF157 SMCR8 SULT2A1 TESK1 TPCN1 TSSK4 TTBK1 TUBD1 UBR1 USP38
Column: 12864_2024_10508_MOESM4_ESM.xlsx-Sheet1-Unnamed_1349

Genes (14): ARK2C CAMK1 DHX38 NUBP2 RBM26 SNW1 SUPV3L1 TESK2 TPCN2 TTBK2 TTR TUBE1 UBR2 USP39
Column: 12864_2024_10508_MOESM4_ESM.xlsx-Sheet1-Unnamed_1350

Genes (14): CARNS1 DHX57 OXSR1 RBM4B RNF168 SNX3 TAOK2 TET1 TPK1 TTC3 TUFM TWIST1 UBR3 USP4
Column: 12864_2024_10508_MOESM4_ESM.xlsx-Sheet1-Unnamed_1351

Genes (14): CCT3 DIRAS1 P2RX2 RBSN RNF169 SORT1 TAP2 TET3 TRAP1 TTK TUT1 TWNK UBR4 USP40
Column: 12864_2024_10508_MOESM4_ESM.xlsx-Sheet1-Unnamed_1352

Genes (14): CCT4 DMPK P2RY1 RBX1 RNF170 SP1 TDRD12 TEX14 TRIB1 TWF1 TWNK UBA3 UBR5 USP43
Column: 12864_2024_10508_MOESM4_ESM.xlsx-Sheet1-Unnamed_1353

Genes (14): CCT5 DNAH1 PANK2 RC3H1 RNF180 SPOP TGFBR1 TNK1 TRIB2 TXK UBA3 UBA5 UBR7 USP44
Column: 12864_2024_10508_MOESM4_ESM.xlsx-Sheet1-Unnamed_1354

Genes (14): CCT7 DNAJA4 PASK RC3H2 RNF182 SPRED3 TGFBR2 TOR1A TRIM23 TYK2 UBE2L3 UCHL1 UHRF1 USP45
Column: 12864_2024_10508_MOESM4_ESM.xlsx-Sheet1-Unnamed_1355

Genes (14): CDK11B DNM2 PDE4A RCHY1 RNF183 SPTBN4 TGM2 TOR3A TRIO TYMS UBE2T UCHL3 USF1 USP46
Column: 12864_2024_10508_MOESM4_ESM.xlsx-Sheet1-Unnamed_1356

Genes (14): CDK17 DRG1 PDE6G RCN1 RNF187 SREBF1 THG1L TRIT1 TRPM4 TYRO3 UCHL5 ULK3 USF2 USP47
Column: 12864_2024_10508_MOESM4_ESM.xlsx-Sheet1-Unnamed_1357

Genes (15): CHD4 DUS1L LONP1 PDK1 RCN2 RNF19A SRSF1 THNSL2 TRPC1 TSSK1B UAP1 UFSP2 USP15 USP48 VPS4A
Column: 12864_2024_10508_MOESM4_ESM.xlsx-Sheet1-Unnamed_1358

Genes (15): CHD8 DUS3L MADD PEX1 RELN RNF19B SRSF3 TIE1 TRPC3 TSSK4 UBE2A UHMK1 USP49 VEGFB WNK1
Column: 12864_2024_10508_MOESM4_ESM.xlsx-Sheet1-Unnamed_1359

Genes (14): CHTF18 EARS2 MAF1 PEX6 REPS1 RNF2 STAT2 TK2 TRPC4 TSSK6 UBE2B UHRF2 USP50 WNT3A
Column: 12864_2024_10508_MOESM4_ESM.xlsx-Sheet1-Unnamed_1360

Genes (14): CIITA EEF1A1 MAFG PHKG1 REPS2 RNF214 STAT6 TKFC TRPC5 TUBB4A UBE2C ULK1 USP51 WRAP53
Column: 12864_2024_10508_MOESM4_ESM.xlsx-Sheet1-Unnamed_1361

Genes (14): CKMT1A ENTPD4 MBD6 PIM1 RERE RNF216 STK38 TKT TRPC6 TUBB6 UBE2D2 ULK2 USP53 YWHAH
Column: 12864_2024_10508_MOESM4_ESM.xlsx-Sheet1-Unnamed_1362

Genes (14): CLK3 ENTPD5 MED1 PKLR REV3L RNF217 STRN TKTL2 TRPC7 TUBD1 UBE2D4 ULK4 USP54 ZBTB1
Column: 12864_2024_10508_MOESM4_ESM.xlsx-Sheet1-Unnamed_1363

Genes (14): CLK4 EPHA8 MED8 PKN1 REXO2 RNF220 STRN3 TLK1 TRPM2 TUBE1 UBE2E2 UNC5CL USP7 ZBTB48
Column: 12864_2024_10508_MOESM4_ESM.xlsx-Sheet1-Unnamed_1364

Genes (14): CLP1 ERCC2 MEIOB PLK1 RFWD3 RNF25 STRN4 TLK2 TRPM6 TUFM UBE2E3 USP10 USP8 ZBTB7B
Column: 12864_2024_10508_MOESM4_ESM.xlsx-Sheet1-Unnamed_1365

Genes (14): CNGA4 ERN2 MEIS3 PLXNA3 RGN RNF26 STUB1 TNIK TRPM7 TUT1 UBE2F USP11 USP9X ZBTB9
Column: 12864_2024_10508_MOESM4_ESM.xlsx-Sheet1-Unnamed_1366

Genes (14): CTSB ERO1B MEOX2 PLXND1 RHBDL3 RNF32 STX1A TNK2 TTBK1 TWNK UBE2G2 USP12 USPL1 ZNF3
Column: 12864_2024_10508_MOESM4_ESM.xlsx-Sheet1-Unnamed_1367

Genes (13): DDX17 FARSA MMP12 PRKAA1 RHEB RNF38 SUPT4H1 TOP2A TTBK2 UBA3 UBE2H USP13 VASH1
Column: 12864_2024_10508_MOESM4_ESM.xlsx-Sheet1-Unnamed_1368

Genes (13): DDX23 FGR MNT PRKD2 RHOT1 RNF41 SUPT5H TOP2B TTF2 UBE2I UBE2L3 USP14 VASH2
Column: 12864_2024_10508_MOESM4_ESM.xlsx-Sheet1-Unnamed_1369

Genes (13): DDX27 FMO1 MSANTD4 PRKD3 RIMKLA RNF43 SYTL1 TOR2A TTK UBE2J1 UBE2T USP16 VCP
Column: 12864_2024_10508_MOESM4_ESM.xlsx-Sheet1-Unnamed_1370

Genes (13): DDX28 FMO3 MSH4 PSMC4 RIMS1 RNF6 TAF10 TP53RK TTLL9 UBE2K ULK3 USP19 VCPIP1
Column: 12864_2024_10508_MOESM4_ESM.xlsx-Sheet1-Unnamed_1371

Genes (13): DDX39A G6PD MTERF3 PSMC5 RIMS2 RNFT1 TAOK2 TPK1 TUBA4A UBE2O USP2 VNN1 VPS4A
Column: 12864_2024_10508_MOESM4_ESM.xlsx-Sheet1-Unnamed_1372

Genes (13): DDX4 GAPDH MTERF4 PSTPIP2 RIOK3 ROCK1 TARBP2 TRAP1 TUBAL3 UBE2QL1 USP20 VNN2 WNK1
Column: 12864_2024_10508_MOESM4_ESM.xlsx-Sheet1-Unnamed_1373

Genes (11): DDX46 GAPDHS MUTYH PTK2B RIOX1 ROCK2 TBL2 TRIB1 TUBB1 UBE2R2 USP24
Column: 12864_2024_10508_MOESM4_ESM.xlsx-Sheet1-Unnamed_1374

Genes (12): DDX51 GATC MXD3 PXK RLIM RORA TBX2 TRIB2 TWF1 UBE2W USP25 VPS4B
Column: 12864_2024_10508_MOESM4_ESM.xlsx-Sheet1-Unnamed_1375

Genes (12): DEFB114 GCDH MYF6 RAB11A RMND5A RORB TELO2 TRIM23 TXK UBE2Z USP26 VWA8
Column: 12864_2024_10508_MOESM4_ESM.xlsx-Sheet1-Unnamed_1376

Genes (12): DGKQ GCLC NABP2 RAB11B RMND5B RORC TERF2 TRIO TXNRD1 UBE3A USP27X WRN
Column: 12864_2024_10508_MOESM4_ESM.xlsx-Sheet1-Unnamed_1377

Genes (12): DHX16 GDPGP1 NEUROD4 RAB18 RNASEH1 RP2 TFAP4 TRIT1 TXNRD3 UBE3B USP28 WRNIP1
Column: 12864_2024_10508_MOESM4_ESM.xlsx-Sheet1-Unnamed_1378

Genes (12): DHX29 GFER NFAT5 RAB25 RNF103 RPA1 TICAM1 TRPC1 TYK2 UBE3C USP3 XPNPEP1
Column: 12864_2024_10508_MOESM4_ESM.xlsx-Sheet1-Unnamed_1379

Genes (12): DHX34 GIMAP1 NFYC RAB2B RNF11 RPE TIMP3 TRPC3 TYRO3 UBE3D USP30 XPNPEP2
Column: 12864_2024_10508_MOESM4_ESM.xlsx-Sheet1-Unnamed_1380

Genes (12): DHX38 GIMAP7 NKX2-1 RAB33B RNF111 RPE65 TNFAIP1 TRPC4 UBA1 UBE4A USP31 XPNPEP3
Column: 12864_2024_10508_MOESM4_ESM.xlsx-Sheet1-Unnamed_1381

Genes (12): DHX57 GNA11 NKX3-1 RAB35 RNF113A RPH3A TNIP2 TRPC5 UBA2 UBE4B USP32 XRCC6
Column: 12864_2024_10508_MOESM4_ESM.xlsx-Sheet1-Unnamed_1382

Genes (12): DIRAS1 GNAT2 NKX6-2 RAB3A RNF115 RPH3AL TNPO2 TRPC6 UBA6 UBIAD1 USP34 XRN2
Column: 12864_2024_10508_MOESM4_ESM.xlsx-Sheet1-Unnamed_1383

Genes (12): DMPK GNAZ NPAS1 RAB42 RNF123 RPS27L TPI1 TRPC7 UBE2A UBOX5 USP35 YOD1
Column: 12864_2024_10508_MOESM4_ESM.xlsx-Sheet1-Unnamed_1384

Genes (12): DNAH1 GPN3 NR1I3 RAB44 RNF128 RPS29 TPX2 TRPM6 UBE2B UBR1 USP36 YTHDC2
Column: 12864_2024_10508_MOESM4_ESM.xlsx-Sheet1-Unnamed_1385

Genes (12): DNAJA4 GRK1 NR2E1 RAB4A RNF13 RPS6KA1 TRAF6 TRPM7 UBE2C UBR2 USP37 ZBP1
Column: 12864_2024_10508_MOESM4_ESM.xlsx-Sheet1-Unnamed_1386

Genes (12): DNM2 GRPEL2 NR2F1 RAB4B RNF130 RPS6KA2 TRIP6 TRPV1 UBE2D2 UBR3 USP38 ZC3H12A
Column: 12864_2024_10508_MOESM4_ESM.xlsx-Sheet1-Unnamed_1387

Genes (12): DRG1 GSK3A NR2F6 RAD51C RNF135 RPS6KA3 TRPC4AP TSPO UBE2D4 UBR4 USP39 ZC3H12B
Column: 12864_2024_10508_MOESM4_ESM.xlsx-Sheet1-Unnamed_1388

Genes (12): EARS2 GTPBP2 NRL RAD54L2 RNF138 RPS6KA4 TSPO2 TSPYL1 UBE2E2 UBR5 USP4 ZC3H12C
Column: 12864_2024_10508_MOESM4_ESM.xlsx-Sheet1-Unnamed_1389

Genes (12): ECM2 GTPBP3 NTHL1 RAF1 RNF139 RPS6KA5 TTBK1 TUT1 UBE2E3 UBR7 USP40 ZC3H12D
Column: 12864_2024_10508_MOESM4_ESM.xlsx-Sheet1-Unnamed_1390

Genes (12): EEF1A1 GUK1 ORC6 RECQL RNF14 RPS6KA6 TTBK2 TWNK UBE2F UCK1 USP43 ZRANB1
Column: 12864_2024_10508_MOESM4_ESM.xlsx-Sheet1-Unnamed_1391

Genes (12): EFEMP2 HIPK4 OTUD7B REM2 RNF141 RPTN TTF2 TXNIP UBE2G2 UCK2 USP44 ZRANB3
Column: 12864_2024_10508_MOESM4_ESM.xlsx-Sheet1-Unnamed_1392

Genes (12): AARS2 ELSPBP1 HKDC1 OVOL1 RET RNF144A RRM2B TTK UBB UBE2H UGCG USP45
Column: 12864_2024_10508_MOESM4_ESM.xlsx-Sheet1-Unnamed_1393

Genes (12): ABCB10 ENTPD4 HLTF OVOL3 RHOC RNF144B RSAD1 TTLL9 UBE2I UBE2L3 UGGT1 USP46
Column: 12864_2024_10508_MOESM4_ESM.xlsx-Sheet1-Unnamed_1394

Genes (12): ABCB6 ENTPD5 HMGCR PARP2 RHOF RNF145 RSAD2 TUBA4A UBE2K UBE2T UGGT2 USP47
Column: 12864_2024_10508_MOESM4_ESM.xlsx-Sheet1-Unnamed_1395

Genes (12): ABHD1 EPHA8 HPGD PATZ1 RIMKLB RNF149 RSBN1 TUBAL3 UBE2R2 UFL1 UGP2 USP48
Column: 12864_2024_10508_MOESM4_ESM.xlsx-Sheet1-Unnamed_1396

Genes (12): ABHD12 ERCC2 HRAS PCBP2 RIPK3 RNF150 RSBN1L TUBB1 UCK1 UGT1A6 USF1 USP49
Column: 12864_2024_10508_MOESM4_ESM.xlsx-Sheet1-Unnamed_1397

Genes (11): ABHD5 ERN2 HSP90AB1 PER3 RNASEL RNF152 RSF1 TWF1 UCK2 USP22 USP50
Column: 12864_2024_10508_MOESM4_ESM.xlsx-Sheet1-Unnamed_1398

Genes (12): ABHD8 FARSA HSP90B1 PHC1 RNF157 RNGTT RTCB TXK UGT8 UHMK1 USP33 USP51
Column: 12864_2024_10508_MOESM4_ESM.xlsx-Sheet1-Unnamed_1399

Genes (12): ACHE ARK2C FGF10 HSPA6 PHF1 RRAD RTL4 TXNRD1 UHMK1 ULK1 USP53 WAC
Column: 12864_2024_10508_MOESM4_ESM.xlsx-Sheet1-Unnamed_1400

Genes (12): ACOT12 FGR HSPBP1 PHOX2A RNF168 RTN4IP1 RUVBL2 TXNRD3 UHRF2 ULK2 USP54 WNK1
Column: 12864_2024_10508_MOESM4_ESM.xlsx-Sheet1-Unnamed_1401

Genes (12): ACOT13 GATC HSPD1 PITX3 RNF169 RUFY1 SAR1B TYK2 ULK1 ULK4 USP7 WRAP53
Column: 12864_2024_10508_MOESM4_ESM.xlsx-Sheet1-Unnamed_1402

Genes (12): ACP5 GCLC IDH3A POLE RNF170 RUFY2 SCYL1 TYRO3 ULK2 UPF1 USP8 XPO5
Column: 12864_2024_10508_MOESM4_ESM.xlsx-Sheet1-Unnamed_1403

Genes (12): ACR GIMAP1 ILK POLH RNF180 RUFY3 SELENOO UBA1 ULK4 USP9X UXS1 XRCC1
Column: 12864_2024_10508_MOESM4_ESM.xlsx-Sheet1-Unnamed_1404

Genes (12): ADA2 GIMAP7 IMPDH2 POLK RNF182 RUFY4 SIK2 UBA2 UPP1 USPL1 VCP YIPF1
Column: 12864_2024_10508_MOESM4_ESM.xlsx-Sheet1-Unnamed_1405

Genes (12): ADAD1 GNAT2 IRAK1 POLR2A RNF183 RUNX1T1 SIRT3 UBA6 UPP2 VASH1 VDR YWHAH
Column: 12864_2024_10508_MOESM4_ESM.xlsx-Sheet1-Unnamed_1406

Genes (12): ADAM30 GNAZ IRAK3 POLR2C RNF187 RXRA SIRT6 UBE2A UST VASH2 VIL1 ZBTB7B
Column: 12864_2024_10508_MOESM4_ESM.xlsx-Sheet1-Unnamed_1407

Genes (11): ADAM33 GPN3 IRAK4 POLR2F RNF19A RXRG SMC4 UBE2B VCPIP1 VILL VPS18
Column: 12864_2024_10508_MOESM4_ESM.xlsx-Sheet1-Unnamed_1408

Genes (11): ADAMDEC1 GRK1 IRGC POLR2K RNF19B RYBP SOAT2 UBE2C VPS18 VPS4B VRK1
Column: 12864_2024_10508_MOESM4_ESM.xlsx-Sheet1-Unnamed_1409

Genes (10): ADAMTS4 GSK3A IRGQ POLR3D RNF2 RYR2 SRPRA UBE2D2 VRK1 VRK2
Column: 12864_2024_10508_MOESM4_ESM.xlsx-Sheet1-Unnamed_1410

Genes (10): ADAMTS7 GTPBP2 ITPA POLR3F RNF214 RYR3 SRPRB UBE2D4 VRK2 VRK3
Column: 12864_2024_10508_MOESM4_ESM.xlsx-Sheet1-Unnamed_1411

Genes (10): ADPRHL1 GTPBP3 KIF15 PPARG RNF216 S100A11 SRXN1 UBE2E2 VRK3 WDR4
Column: 12864_2024_10508_MOESM4_ESM.xlsx-Sheet1-Unnamed_1412

Genes (10): AFG3L2 GUK1 KIF1A PRDX5 RNF217 S100A2 STK16 UBE2E3 VWA8 WDR5
Column: 12864_2024_10508_MOESM4_ESM.xlsx-Sheet1-Unnamed_1413

Genes (10): AGAP2 HIPK4 KIF22 PSIP1 RNF220 S100A3 STK25 UBE2F WARS2 WDR82
Column: 12864_2024_10508_MOESM4_ESM.xlsx-Sheet1-Unnamed_1414

Genes (10): AGBL5 HKDC1 KIF23 RAD23A RNF25 S100A7 STK38 UBE2G2 WDR45 WDSUB1
Column: 12864_2024_10508_MOESM4_ESM.xlsx-Sheet1-Unnamed_1415

Genes (9): ANKLE1 HLTF KIF24 RAD51C RNF26 S100Z STK38L UBE2H WEE1
Column: 12864_2024_10508_MOESM4_ESM.xlsx-Sheet1-Unnamed_1416

Genes (9): APEX1 HMGCR KIF27 RAD54L2 RNF32 SAMHD1 SULT2A1 UBE2I WEE2
Column: 12864_2024_10508_MOESM4_ESM.xlsx-Sheet1-Unnamed_1417

Genes (10): APOBEC4 HRAS KIFC2 RAG1 RNF38 SAP30 SUPV3L1 UBE2K WIPI1 WNK2
Column: 12864_2024_10508_MOESM4_ESM.xlsx-Sheet1-Unnamed_1418

Genes (10): ARF1 HSP90AB1 KIFC3 RAG2 RNF41 SAP30L TAOK2 UBE2R2 WIPI2 WNK3
Column: 12864_2024_10508_MOESM4_ESM.xlsx-Sheet1-Unnamed_1419

Genes (10): ARF4 HSP90B1 LATS1 RARG RNF43 SC5D TAP2 UBR1 WNK2 WNK4
Column: 12864_2024_10508_MOESM4_ESM.xlsx-Sheet1-Unnamed_1420

Genes (10): ARHGAP35 HSPA6 LCK RBFOX3 RNF6 SCAPER TDRD12 UBR2 WNK3 WSB1
Column: 12864_2024_10508_MOESM4_ESM.xlsx-Sheet1-Unnamed_1421

Genes (11): ARL10 HSPD1 LIG4 RBL1 RNFT1 SCD TNK1 UCK1 WNK4 WSCD1 WWP2
Column: 12864_2024_10508_MOESM4_ESM.xlsx-Sheet1-Unnamed_1422

Genes (11): DCPH1 HYAL2 LIMK1 RCC1 ROCK1 SCD5 TOR1A UCK2 WRN WWP2 XIAP
Column: 12864_2024_10508_MOESM4_ESM.xlsx-Sheet1-Unnamed_1423

Genes (10): ARSA ILK RECQL ROCK2 SCEL TOR3A UGDH WRNIP1 XIAP XPNPEP1
Column: 12864_2024_10508_MOESM4_ESM.xlsx-Sheet1-Unnamed_1424

Genes (10): ATAD1 IRAK1 RECQL4 RORA SCGN TP53I3 UHMK1 XDH XPNPEP2 XXYLT1
Column: 12864_2024_10508_MOESM4_ESM.xlsx-Sheet1-Unnamed_1425

Genes (10): ATP13A2 IRAK3 RELB RORB SCIN TRPM4 ULK1 XPNPEP3 XPR1 XYLB
Column: 12864_2024_10508_MOESM4_ESM.xlsx-Sheet1-Unnamed_1426

Genes (9): ATP1A3 IRAK4 RFX1 RORC SCUBE1 TSSK1B ULK2 XRCC2 XYLT1
Column: 12864_2024_10508_MOESM4_ESM.xlsx-Sheet1-Unnamed_1427

Genes (9): ATP2A2 IRGC RNF10 RP2 SDHB TSSK4 ULK4 XRCC6 YES1
Column: 12864_2024_10508_MOESM4_ESM.xlsx-Sheet1-Unnamed_1428

Genes (9): BCS1L IRGQ RPA1 RPA3 SEC23A TSSK6 UPF1 XYLB YKT6
Column: 12864_2024_10508_MOESM4_ESM.xlsx-Sheet1-Unnamed_1429

Genes (10): BMS1 ITIH1 RPE RUVBL2 SEC23B TUBB4A UXS1 YARS2 YOD1 ZBTB2
Column: 12864_2024_10508_MOESM4_ESM.xlsx-Sheet1-Unnamed_1430

Genes (10): BRCC3 JCHAIN RPE65 SAFB SEC23IP TUBB6 VCP YES1 ZC3H12A ZC3HAV1
Column: 12864_2024_10508_MOESM4_ESM.xlsx-Sheet1-Unnamed_1431

Genes (11): C1R KIF15 LONP1 RPH3A SCRT1 SEC24A TUBD1 VDAC3 YTHDC2 ZCCHC4 ZDHHC1
Column: 12864_2024_10508_MOESM4_ESM.xlsx-Sheet1-Unnamed_1432

Genes (11): C1S KIF1A MAP2K1 RPH3AL SEC24B SETDB1 TUBE1 VDR ZCCHC7 ZDHHC12 ZFYVE1
Column: 12864_2024_10508_MOESM4_ESM.xlsx-Sheet1-Unnamed_1433

Genes (10): KIF22 MAP3K12 RPS27L SEC24C SHOX2 TUFM VPS4B ZDHHC1 ZDHHC13 ZFYVE16
Column: 12864_2024_10508_MOESM4_ESM.xlsx-Sheet1-Unnamed_1434

Genes (11): CANT1 KIF23 MAP3K5 RPS29 SEC24D SIRT3 TUT1 VRK1 ZDHHC12 ZDHHC14 ZRANB3
Column: 12864_2024_10508_MOESM4_ESM.xlsx-Sheet1-Unnamed_1435

Genes (11): AARS2 CAPN10 KIF24 MAP3K6 RPS6KA1 SELE SIRT6 TWNK VRK2 ZDHHC13 ZDHHC15
Column: 12864_2024_10508_MOESM4_ESM.xlsx-Sheet1-Unnamed_1436

Genes (11): ABCB10 CARNS1 KIF27 MAP4K1 RPS6KA2 SELENON SLTM UBA3 VRK3 ZDHHC14 ZDHHC16
Column: 12864_2024_10508_MOESM4_ESM.xlsx-Sheet1-Unnamed_1437

Genes (12): ABCB6 CASP7 KIFC2 LONP2 MAPK12 RPS6KA3 SELL SMC4 UBE2L3 VWA8 ZDHHC15 ZDHHC17
Column: 12864_2024_10508_MOESM4_ESM.xlsx-Sheet1-Unnamed_1438

Genes (12): ABCB8 CASP9 KIFC3 LONRF1 MAPK14 RPS6KA4 SELP SMG7 UBE2T WARS2 ZDHHC16 ZDHHC19
Column: 12864_2024_10508_MOESM4_ESM.xlsx-Sheet1-Unnamed_1439

Genes (12): ABCC10 CCT3 LATS1 LONRF2 MAPKAPK5 RPS6KA5 SETDB2 SOX4 ULK3 WDR77 ZDHHC17 ZDHHC2
Column: 12864_2024_10508_MOESM4_ESM.xlsx-Sheet1-Unnamed_1440

Genes (12): ABCC3 CCT4 LCK LONRF3 MDN1 RPS6KA6 SGCA SP1 VPS4A WEE1 ZDHHC19 ZDHHC20
Column: 12864_2024_10508_MOESM4_ESM.xlsx-Sheet1-Unnamed_1441

Genes (12): ACAD11 CCT5 LIG4 LOXL1 MMAB RPTN SH3RF1 SPAG7 WEE2 WNK1 ZDHHC2 ZDHHC21
Column: 12864_2024_10508_MOESM4_ESM.xlsx-Sheet1-Unnamed_1442

Genes (11): ACADM CCT7 LIMK1 LOXL3 MOCS1 RRM2B SH3RF2 SPRTN WNK2 ZDHHC20 ZDHHC22
Column: 12864_2024_10508_MOESM4_ESM.xlsx-Sheet1-Unnamed_1443

Genes (10): ACADVL CDC25B LOXL4 MSH4 RSAD1 SH3RF3 SREBF1 WNK3 ZDHHC21 ZDHHC23
Column: 12864_2024_10508_MOESM4_ESM.xlsx-Sheet1-Unnamed_1444

Genes (10): ACOT12 CEL LPAR4 MTHFR RSAD2 SHH SRRT WNK4 ZDHHC22 ZDHHC24
Column: 12864_2024_10508_MOESM4_ESM.xlsx-Sheet1-Unnamed_1445

Genes (10): ACVR1B CELA2A LPCAT1 MTO1 RSBN1 SHMT1 SSRP1 WRN ZDHHC23 ZDHHC3
Column: 12864_2024_10508_MOESM4_ESM.xlsx-Sheet1-Unnamed_1446

Genes (10): ADCY6 CHD4 LPCAT2 MVK RSBN1L SHPRH STAT2 WRNIP1 ZDHHC24 ZDHHC5
Column: 12864_2024_10508_MOESM4_ESM.xlsx-Sheet1-Unnamed_1447

Genes (10): AGAP2 CHD8 LPL MYO1F RSF1 SIAH1 STAT6 XDH ZDHHC3 ZDHHC7
Column: 12864_2024_10508_MOESM4_ESM.xlsx-Sheet1-Unnamed_1448

Genes (10): AGXT CHTF18 LPP NADK2 RTCB SIAH2 SUPV3L1 XPR1 ZDHHC5 ZDHHC9
Column: 12864_2024_10508_MOESM4_ESM.xlsx-Sheet1-Unnamed_1449

Genes (11): AKT2 CLCA1 LONP1 LPXN NAT10 RTL4 SIK1 TAF10 XRCC2 ZDHHC7 ZNRF1
Column: 12864_2024_10508_MOESM4_ESM.xlsx-Sheet1-Unnamed_1450

Genes (11): ARF1 CLCA2 LRP1 LRTM2 NDUFS2 RTN4IP1 SIRT2 TAF12 XRCC6 ZDHHC9 ZNRF2
Column: 12864_2024_10508_MOESM4_ESM.xlsx-Sheet1-Unnamed_1451

Genes (11): ARF4 CLPP LRP1B MAP2K1 NDUFV1 RUFY1 SIRT4 TBR1 XYLB ZNRF1 ZNRF3
Column: 12864_2024_10508_MOESM4_ESM.xlsx-Sheet1-Unnamed_1452

Genes (11): ARHGAP35 CNOT7 LRP2 MAP3K12 NEK4 RUFY2 SIRT5 TBX1 YARS2 ZNRF2 ZNRF4
Column: 12864_2024_10508_MOESM4_ESM.xlsx-Sheet1-Unnamed_1453

Genes (10): ARL10 COPS5 LRP4 MAP3K5 RUFY3 SLC25A12 TBX2 YES1 ZNRF3 ZRANB1
Column: 12864_2024_10508_MOESM4_ESM.xlsx-Sheet1-Unnamed_1454

Genes (11): ATAD1 CPXM1 LRP8 MAP3K6 NOS3 RUFY4 SLC25A13 TBX6 YTHDC2 ZNRF4 ZSWIM2
Column: 12864_2024_10508_MOESM4_ESM.xlsx-Sheet1-Unnamed_1455

Genes (11): ABHD12 ATP13A2 CTDSP1 LRRK1 MAP4K1 NRBP1 RUNX1T1 SLC25A23 TCEA1 ZBTB21 ZSWIM2
Column: 12864_2024_10508_MOESM4_ESM.xlsx-Sheet1-Unnamed_1456

Genes (11): A3GALT2 ACR ATP1A3 CTRL LRRK2 MAPK12 NTPCR RXRA SLC25A24 TCEA3 ZBTB33
Column: 12864_2024_10508_MOESM4_ESM.xlsx-Sheet1-Unnamed_1457

Genes (11): ABHD5 ACVR1B ATP2A2 CTSB LRSAM1 MAPK14 NUBP2 RXRG SLC25A25 TCF7 ZBTB38
Column: 12864_2024_10508_MOESM4_ESM.xlsx-Sheet1-Unnamed_1458

Genes (11): ABHD8 ADAM30 AVIL CTSH LSG1 MAPKAPK5 NUCB1 RYBP SLC34A2 TDP2 ZRANB3
Column: 12864_2024_10508_MOESM4_ESM.xlsx-Sheet1-Unnamed_1459

Genes (11): AARS2 ACAA1 ADAM33 BCS1L CTSW LTA4H MDN1 NUDT2 RYR2 SLC6A4 TEAD3
Column: 12864_2024_10508_MOESM4_ESM.xlsx-Sheet1-Unnamed_1460

Genes (11): ABCB10 ACAT1 ADAMDEC1 BMS1 CTSZ LTBP1 MFAP4 OXSR1 RYR3 SLC8A1 TELO2
Column: 12864_2024_10508_MOESM4_ESM.xlsx-Sheet1-Unnamed_1461

Genes (11): ABCB6 ACSM3 ADAMTS4 BRSK1 DCP2 LTBP2 MMAB P2RX2 S100A11 SLC8A2 TERF2
Column: 12864_2024_10508_MOESM4_ESM.xlsx-Sheet1-Unnamed_1462

Genes (11): ABCB8 ACVR1B ADAMTS7 CAMK1 DDAH1 LTF MOCS1 P2RY1 S100A2 SLC8A3 TFAP4
Column: 12864_2024_10508_MOESM4_ESM.xlsx-Sheet1-Unnamed_1463

Genes (11): ABCC10 ADPGK AFG3L2 CARNS1 DDI1 LVRN MPO PANK2 S100A3 SLIT1 TFDP1
Column: 12864_2024_10508_MOESM4_ESM.xlsx-Sheet1-Unnamed_1464

Genes (11): ABCC3 AGBL5 AGXT CCT3 DDX17 LYAR MSH4 PASK S100A7 SLIT2 THAP11
Column: 12864_2024_10508_MOESM4_ESM.xlsx-Sheet1-Unnamed_1465

Genes (10): ACAD11 AKT2 CCT4 DDX23 LYN MVK PDE4A S100Z SLIT3 THAP2
Column: 12864_2024_10508_MOESM4_ESM.xlsx-Sheet1-Unnamed_1466

Genes (10): ACADM ANAPC11 CCT5 DDX27 MAG MYO1F PDE6G SAMHD1 SLX4 THAP4
Column: 12864_2024_10508_MOESM4_ESM.xlsx-Sheet1-Unnamed_1467

Genes (10): ACADVL ARIH2 CCT7 DDX28 MAK NADK2 PDK1 SAP30 SMAD1 TIGD5
Column: 12864_2024_10508_MOESM4_ESM.xlsx-Sheet1-Unnamed_1468

Genes (10): ACOT12 CDK11B DCPH1 DDX39A MAN1A1 NAT10 PEX1 SAP30L SMAD2 TOX4
Column: 12864_2024_10508_MOESM4_ESM.xlsx-Sheet1-Unnamed_1469

Genes (10): ACR ART5 CDK17 DDX4 MAN1A2 NCAN PEX6 SC5D SMAD3 TRNP1
Column: 12864_2024_10508_MOESM4_ESM.xlsx-Sheet1-Unnamed_1470

Genes (11): ACTN4 AS3MT ATF2 CHD4 DDX46 MAN1C1 NDUFV1 PHKG1 SCAPER SMAD4 TWIST1
Column: 12864_2024_10508_MOESM4_ESM.xlsx-Sheet1-Unnamed_1471

Genes (11): ACVR1B ATF2 ATG7 CHD8 DDX51 MAN2A1 NEK4 PIM1 SCARB2 SMAD5 TWNK
Column: 12864_2024_10508_MOESM4_ESM.xlsx-Sheet1-Unnamed_1472

Genes (11): ADCY6 B3GAT3 B4GALNT3 CHTF18 DFFB MAN2A2 NLRP6 PKLR SCD SMAD6 UHRF1
Column: 12864_2024_10508_MOESM4_ESM.xlsx-Sheet1-Unnamed_1473

Genes (10): AGAP2 B3GNT4 B4GALNT4 CIITA DHX16 MAN2B1 PKN1 SCD5 SMAD7 UNG
Column: 12864_2024_10508_MOESM4_ESM.xlsx-Sheet1-Unnamed_1474

Genes (11): AGXT B4GALNT1 BRCC3 CKMT1A DHX29 MAN2B2 NOS3 PLK1 SCEL SMAD9 UPF3A
Column: 12864_2024_10508_MOESM4_ESM.xlsx-Sheet1-Unnamed_1475

Genes (11): AKT2 B4GALNT3 BRD2 CLK3 DHX34 MAN2C1 NRBP1 PLXNA3 SCGN SMOC1 USF1
Column: 12864_2024_10508_MOESM4_ESM.xlsx-Sheet1-Unnamed_1476

Genes (11): APOA2 B4GALNT4 BRSK1 CLK4 DHX38 MAOA NTPCR PLXND1 SCIN SMOC2 USF2
Column: 12864_2024_10508_MOESM4_ESM.xlsx-Sheet1-Unnamed_1477

Genes (11): ARF1 B4GALT2 C1GALT1C1 CLP1 DIRAS1 MAOB NUBP2 PNPO SCUBE1 SMPD1 XRCC1
Column: 12864_2024_10508_MOESM4_ESM.xlsx-Sheet1-Unnamed_1478

Genes (11): ARF4 B4GALT3 C1R CNGA4 DIS3 MAP2K2 OXSR1 POLE SDHB SMPDL3A ZBTB1
Column: 12864_2024_10508_MOESM4_ESM.xlsx-Sheet1-Unnamed_1479

Genes (11): ARHGAP35 B4GAT1 C1S COMMD1 DNASE1L1 MAP2K3 P2RX2 PRKAA1 SEC23A SMPDL3B ZBTB14
Column: 12864_2024_10508_MOESM4_ESM.xlsx-Sheet1-Unnamed_1480

Genes (10): ARL10 BCAT2 CSAD DNASE2B MAP2K4 P2RY1 PRKD2 SEC23B SMYD1 ZBTB17
Column: 12864_2024_10508_MOESM4_ESM.xlsx-Sheet1-Unnamed_1481

Genes (11): ATAD1 BRD2 CAMK1 CYTH3 DNM2 MAP2K5 PANK2 PRKD3 SEC23IP SMYD2 ZBTB24
Column: 12864_2024_10508_MOESM4_ESM.xlsx-Sheet1-Unnamed_1482

Genes (11): ATP13A2 BRSK1 CAPN10 D2HGDH DNPH1 MAP2K6 PARP2 PSMC4 SEC24A SMYD3 ZBTB25
Column: 12864_2024_10508_MOESM4_ESM.xlsx-Sheet1-Unnamed_1483

Genes (11): ATP1A3 BUD23 CARM1 DAO DPH1 MAP3K1 PASK PSMC5 SEC24B SMYD4 ZBTB32
Column: 12864_2024_10508_MOESM4_ESM.xlsx-Sheet1-Unnamed_1484

Genes (11): ATP2A2 C1GALT1C1 CASP7 DDO DPP3 MAP3K11 PCOLCE PSTPIP2 SEC24C SNCA ZBTB39
Column: 12864_2024_10508_MOESM4_ESM.xlsx-Sheet1-Unnamed_1485

Genes (11): BAG1 CAMK1 CASP9 DDX17 DPP9 MAP3K13 PDE4A PTK2B SEC24D SNCB ZBTB48
Column: 12864_2024_10508_MOESM4_ESM.xlsx-Sheet1-Unnamed_1486

Genes (11): BCS1L CARM1 CBLC DDX23 DPYSL4 MAP3K14 PDE6G PXK SELE SNRK ZBTB7B
Column: 12864_2024_10508_MOESM4_ESM.xlsx-Sheet1-Unnamed_1487

Genes (11): BMS1 CBLC CBLL1 DDX27 DRG1 MAP3K15 PDK1 RAB11A SELENON SNTN ZBTB8B
Column: 12864_2024_10508_MOESM4_ESM.xlsx-Sheet1-Unnamed_1488

Genes (11): BRSK1 CBLL1 CBX4 DDX28 DUSP12 MAP3K19 PEX1 RAB11B SELL SOD1 ZFP90
Column: 12864_2024_10508_MOESM4_ESM.xlsx-Sheet1-Unnamed_1489

Genes (11): CAMK1 CBX4 CCNB1IP1 DDX39A DUSP18 MAP3K2 PEX6 RAB18 SELP SOD2 ZGPAT
Column: 12864_2024_10508_MOESM4_ESM.xlsx-Sheet1-Unnamed_1490

Genes (11): CARNS1 CCNB1IP1 CDC25B DDX4 EEF1A1 MAP3K20 PGLYRP1 RAB25 SERPINA5 SOD3 ZIC1
Column: 12864_2024_10508_MOESM4_ESM.xlsx-Sheet1-Unnamed_1491

Genes (10): CCT3 CDK11B DDX46 EME1 MAP3K21 PGLYRP3 RAB2B SETDB2 SORD ZIC4
Column: 12864_2024_10508_MOESM4_ESM.xlsx-Sheet1-Unnamed_1492

Genes (10): CCT4 CDK17 DDX51 EME2 MAP3K3 PHKG1 RAB33B SGCA SP110 ZMPSTE24
Column: 12864_2024_10508_MOESM4_ESM.xlsx-Sheet1-Unnamed_1493

Genes (10): CCT5 CDK4 DGKQ ENDOG MAP3K4 PIM1 RAB35 SH3RF1 SPARCL1 ZNF10
Column: 12864_2024_10508_MOESM4_ESM.xlsx-Sheet1-Unnamed_1494

Genes (11): CCT7 CDK5R1 CDKN1A DHTKD1 ENGASE MAP3K7 PKLR RAB3A SH3RF2 SPATA21 ZNF133
Column: 12864_2024_10508_MOESM4_ESM.xlsx-Sheet1-Unnamed_1495

Genes (11): CD320 CDKN1A CELA2A DHX16 ENPEP MAP3K8 PKN1 RAB42 SH3RF3 SPG7 ZNF134
Column: 12864_2024_10508_MOESM4_ESM.xlsx-Sheet1-Unnamed_1496

Genes (11): CDK11B CERS1 CHCHD4 DHX29 ENPP4 MAP3K9 PLK1 RAB44 SHH SPHK1 ZNF143
Column: 12864_2024_10508_MOESM4_ESM.xlsx-Sheet1-Unnamed_1497

Genes (11): CDK17 CERS2 CLCA1 DHX34 ENTPD4 MAP4K2 PLXNA3 RAB4A SHMT1 SPO11 ZNF165
Column: 12864_2024_10508_MOESM4_ESM.xlsx-Sheet1-Unnamed_1498

Genes (11): CDX2 CHKB CLCA2 DHX38 ENTPD5 MAP4K3 PLXND1 RAB4B SHPRH SPOCK1 ZNF175
Column: 12864_2024_10508_MOESM4_ESM.xlsx-Sheet1-Unnamed_1499

Genes (11): CHD4 CHPF CLK3 DHX57 ERCC1 MAP4K4 PNPO RAD51C SIAH1 SPOCK2 ZNF18
Column: 12864_2024_10508_MOESM4_ESM.xlsx-Sheet1-Unnamed_1500

Genes (10): CHD8 CIAPIN1 CLK4 DIRAS1 ERCC2 MAP4K5 RAD54L2 SIAH2 SPOCK3 ZNF180
Column: 12864_2024_10508_MOESM4_ESM.xlsx-Sheet1-Unnamed_1501

Genes (11): CHTF18 CKMT1A CLPP DMPK ERN2 MAPK1 PRKAA1 RAF1 SIK1 SPON1 ZNF197
Column: 12864_2024_10508_MOESM4_ESM.xlsx-Sheet1-Unnamed_1502

Genes (11): CHTOP CLK3 COPS5 DNAH1 ETHE1 MAPK10 PRKD2 RECQL SIRT2 SPTAN1 ZNF213
Column: 12864_2024_10508_MOESM4_ESM.xlsx-Sheet1-Unnamed_1503

Genes (11): CIITA CLK4 CPXM1 DNAJA4 EXO5 MAPK15 PRKD3 REM2 SIRT4 SQSTM1 ZNF219
Column: 12864_2024_10508_MOESM4_ESM.xlsx-Sheet1-Unnamed_1504

Paper: PMC11167949 (part 22 of 24)
